Paper: PMC10875235
Gene lists read by software from the paper's tables and supplementary files (Rummagene). Names were converted to human gene symbols, whatever the organism studied; row order is not kept.

Column: main.nxml-Table_5-Code_1
Genes (6): LIPG DKK1 AK3 AK1 ADK AK2
